Paper: PMC7131892 (part 185 of 222)
Gene lists read by software from the paper's tables and supplementary files (Rummagene). Names were converted to human gene symbols, whatever the organism studied; row order is not kept.

Column: NIHMS1554664-supplement-Sup_DataSet_6.xlsx-Go_Neuron_BD-Unnamed_18
Genes (243): ABCB6, ABCG1, ACD, ACIN1, ACTR2, ADAM9, ADAMTS13, ADARB1, ADCY2, ADORA2A, AGO3, AK3, AKR1B1, ALKBH5, ANGPT2, APOB, ARFGEF1, ARPP19, ASCL1, ATF2, ATF4, ATP1A4, ATP2B1, ATP8B1, AUP1, AXIN1, AXL, BAG4, BBS10, BCL2L12, BMI1, BMPR1B, CA9, CABIN1, CAD, CAMSAP2, CAVIN1, CBS, CCAR2, CCDC3, CCDC6, CCL8, CCNA2, CEP55, CHD8, CHRNB2, CLEC16A, CNOT2, COL11A1, CPT1A, CSNK2A2, CTPS1, CUL9, CXCL16, CYBA, DCUN1D1, DDX20, DKK1, DNAH1, DPEP1, DRD2, DUSP18, DUSP3, EDN1, EFNA3, EMILIN1, ENO1, EPM2A, ERCC2, FBLN5, FDPS, FERMT2, FKBP1B, FLOT2, FYN, GAL3ST1, GAPDH, GCHFR, GLI3, GNA11, GNAS, GNB4, GPI, GRHL3, GSDMD, GSK3B, H1-10, H3C14, HARS1, HAVCR2, HDAC5, HDGFL3, HGF, HIPK2, HMGB1, HNF1A, HNF4A, HNRNPC, HOXA3, HRG, HSP90AB1, HSPD1, HTR5A, IL1B, IL2, INPP5K, IRF1, IYD, KCNG1, KCNJ15, KIF14, KLHL24, LAMB1, LDB1, MAF1, MAP1LC3A, MAP2, MAP2K4, MAPKAP1, MARK2, MARS2, MAU2, MAVS, MSH6, MTOR, NAA40, NCAPG, NCK1, NDE1, NKX3-1, NOP53, NOS1, NOTCH3, NR2E1, NRBP2, NRDC, NRP2, NTSR1, NUCB1, NUMA1, OPTN, ORMDL3, PAX2, PCM1, PCNA, PDE4D, PDGFRB, PIAS1, PIF1, PIGB, PIK3CB, PITX3, PKP2, PLA2G10, PLCZ1, POLR1G, POLR2D, POR, PPARG, PPARGC1A, PPIL2, PRKAB1, PRKCD, PRKCZ, PRKD2, PRKRIP1, PSMD6, PTK2B, PTPRN, PUM2, PURA, PYM1, RAB27A, RABEP1, RAF1, RANBP3, RBM22, RELA, RHD, RHOQ, RIN1, RNPEPL1, RPL18A, RPS26, SCMH1, SEC22C, SEC24B, SEMA5A, SEZ6, SFPQ, SH2B2, SIX1, SLC28A1, SLC2A4, SLC33A1, SLC34A1, SLC44A5, SLC4A8, SLC6A4, SNAP23, SNAP25, SNRPA1, SNX17, SORBS1, SRSF6, SSB, SSBP1, SSU72, STAM, STX4, STXBP4, SULT2B1, SUN2, SYT17, TADA2B, TAOK1, TCF15, TENM4, TG, TGFB1, TGM5, TIPIN, TNFRSF11A, TNN, TNRC6A, TOPBP1, TP53INP2, TRAIP, TRIM28, TRIM32, TRPC3, TRPV4, TTK, UQCR10, UQCRH, USP22, VDR, VRK2, WFS1, XRCC1, YEATS4, ZNF540, ZUP1

Column: NIHMS1554664-supplement-Sup_DataSet_6.xlsx-Go_Neuron_BD-Unnamed_19
Genes (236): ABCB6, ABCC2, ABCG1, ABL1, ACTN4, ACVR2B, ACVRL1, ADAMTSL3, ADAR, ADCY3, ADCY4, ADRA1A, AGO4, AGXT, ANKRD53, APOA4, APOBEC3A, APOBR, ARAP3, ARG1, ARID5A, ATP12A, ATP1B1, ATP1B3, BEST2, BET1, BRCA2, BRD8, BRINP1, CAMSAP1, CAP2, CASP14, CASP8, CASQ2, CCL1, CCN5, CCNB1IP1, CD14, CDC42, CDT1, CEMIP, CGA, CHMP4C, CLASP1, CLASP2, CLSTN3, COG8, COX8A, CPB2, CPSF4, CRHBP, CRHR1, CSF3, CUL1, CYP11B1, DAG1, DCLK3, DDHD2, DEPDC1B, DLG2, DNMT3B, DVL3, EDN1, EGR3, EIF2B5, EIF4H, ENAM, EP300, EPHA4, ERCC1, ERCC6, EZR, FAF1, FAM13B, FAT1, FBXW7, FDXACB1, FGF1, FGF8, FGFR3, FKBP1A, FMC1, FMO2, GAL3ST3, GBE1, GHRL, GLI2, GNB1, GPSM2, GRIA1, GTF3C3, H2BC18, H3C14, HACE1, HDAC7, HIPK3, HMBOX1, HNRNPA1, HSPH1, HTR6, IFNG, IL4, ILF3, INPP5E, KAT6A, KCNB1, KCNIP3, KCNK2, KIF20A, KITLG, KLC1, LANCL1, LCP2, LIPG, LRP1, LTBP4, MAP1B, MAP2K3, MAP2K4, MARK3, MBOAT7, MDM2, MEGF8, MLH3, MMACHC, MMP14, MMP16, MOCS3, MTARC2, MTERF3, NAPEPLD, NBN, NCK1, NEK4, NME6, NR1H4, NRP1, NSD2, OTUB1, OTX1, PBX1, PCGF3, PIK3CD, PLCB4, PLXNA4, PMVK, PNPLA7, POLK, POLR3C, PPARG, PPARGC1A, PPM1D, PPP1R16B, PRKAR2A, PRKCD, PRKCZ, PRPF4, PRSS8, PUS7, QARS1, QKI, RABGAP1, RABL2B, RAPGEF3, RBX1, REST, RFC3, RFX3, RHAG, RHCE, RHCG, RIPOR1, RNPS1, ROCK2, RPA1, RPA2, RPGRIP1L, RPS6KB1, RPTOR, RRS1, RUNX1T1, SDHD, SEC22C, SELENOS, SEMG2, SESN2, SF3B2, SFRP2, SHH, SIRT1, SIRT2, SKI, SLC18A2, SLC23A1, SLC24A4, SLC46A1, SNCAIP, SNX27, SNX5, SOAT1, SPG7, SPTBN2, SRSF1, STK24, STN1, STUB1, TCP10L, TERF2, TFAP2A, TGFA, TGFB1, TGFBR1, TINF2, TOP1, TP73, TPH1, TRAFD1, TRIB2, TSPO, TTBK1, TUBD1, TWSG1, TYMP, TYMS, USP2, VPS18, WASF3, WHRN, WIPI1, XAB2, XRN1, ZBTB1, ZDHHC24, ZMYND8, ZNF346, ZNF385A

Column: NIHMS1554664-supplement-Sup_DataSet_6.xlsx-Go_Neuron_BD-Unnamed_20
Genes (221): ABL1, ACADM, ACTR2, ACVR2A, ADCY3, ADCY7, ADD2, AGBL5, AGO1, AGO2, AKAP9, AKR1B1, ANO2, AP3D1, APOBEC3F, AQP9, ARHGAP31, ARHGAP9, ARPC3, ASAP1, ATAD5, ATF2, ATP6V1D, AURKA, AVPR1A, AZIN2, BCL11A, BLOC1S6, BLVRB, BMP6, CACNA1C, CACNB2, CACYBP, CAMKK2, CBL, CBX3, CBX5, CBX6, CES1, CHFR, CHMP2A, CHRNA4, CHRNB2, CNR1, COL6A1, COMMD6, CPSF2, CTNS, CX3CR1, DAG1, DALRD3, DAPK2, DBN1, DCST1, DDT, DDX28, DDX56, DGKG, DHH, DHX30, DHX32, DKK1, DLG4, DNAH1, DNAH11, DNMT3B, DPEP2, DRC4, DYNC2I1, EDEM1, EDN1, EIF4EBP2, ELMO2, ELOVL2, EPHB1, ERBB4, ESR1, EXOSC3, EZR, FABP4, FBXO5, FBXW7, FGF10, FGFR1, FGFR2, FOXM1, FZD1, FZD3, GATA3, GCG, GCLM, GLG1, GRAP2, GTF3C4, H3C14, HDGFL3, HELZ2, HESX1, HOXA1, HOXA3, HPX, HSP90AB1, HTR4, IST1, ISYNA1, ITGA4, JTB, KCNH2, KCNS1, KIAA0586, KIF3A, KITLG, KL, KRT23, LARP4B, LOXL1, LRCH4, LRP10, LUC7L2, MARK1, MASTL, MEF2C, MINDY2, MLH1, MLH3, MSRA, MTOR, MYBPHL, NAA40, NAT8, NCALD, NCOA6, NEDD4, NFX1, NKX2-1, NLRC5, NPC1L1, NPR3, NQO1, NRP2, NUP50, OPRL1, PADI2, PAK1, PF4V1, PGM3, PGR, PGS1, PIK3C3, PIP4P2, PKHD1, PLCG1, PLK2, PLOD1, PMVK, PPARG, PPIE, PPP1CA, PPP1R37, PREX2, PRKAG3, PRKCD, PRKCI, PRKD1, PSMB10, PTPN22, PTPN23, RABEP1, RAD51C, RASGRP1, REC8, REV1, RFK, RHOA, RHOBTB1, RNF125, RPLP0, RRAS, RUSC1, SCAP, SELENOS, SETDB1, SF3B5, SHC1, SHMT1, SIRT2, SLC19A2, SLC22A2, SLC22A5, SLC25A42, SLC26A5, SLC37A1, SNAP47, SORL1, SPIRE2, STAT3, STK11, STN1, STX1B, SUN2, TAB2, TBC1D2, TERF1, TERF2, TGFBR1, THOC1, TMED2, TNC, TNR, TOX3, TP73, TSHB, TYMS, UBQLN1, UFD1, UQCR10, UTS2, VANGL2, WNT5A, YKT6, YTHDF2

Column: NIHMS1554664-supplement-Sup_DataSet_6.xlsx-Go_Neuron_BD-Unnamed_21
Genes (214): ABCD3, ACAA1, ACVRL1, ADORA1, AGAP3, AGO4, AKAP9, ANK3, ANKRD53, APOA1, APOB, APOH, ARAP2, ASH1L, ATXN1, BCL2L12, BMERB1, BMPR1A, BNIP3, BORCS7, CACNA1D, CAMSAP2, CAMSAP3, CASP14, CCDC62, CCL20, CD47, CDH1, CDK5, CDK5RAP3, CEBPA, CELF1, CELF3, CERKL, CHRNB2, CIRBP, CNOT1, COXFA4, CRHBP, CRYM, CTHRC1, CUL9, CYP11B2, CYP1B1, CYP2D6, DCDC2, DHFR, DLG2, DMPK, DPYSL2, DRD2, DUOX2, DUSP10, EFL1, EFNA3, EIF2AK2, EIF3M, EIF4A3, ENDOG, EPHA2, ERBIN, FASLG, FGF1, FGF18, FGF22, FOLH1, FOXN1, GAL, GATA4, GCG, GLI3, GNAI2, GNG8, GRHL3, GRN, GUCA1A, H2BC18, HAUS2, HES1, HIF1A, HMGA2, HNRNPC, HSPA5, HSPH1, HYAL2, ICAM1, IGF1, IL2, IL4, INPP5K, ITGA6, JAK2, KAT6B, KCNJ4, KCNQ1, KIF14, KRT37, LCAT, LMO7, MAPK1, MAPKAP1, MARK2, MARK3, MARS2, MDM2, MED28, MGST2, MINPP1, MKNK1, MMACHC, MST1, MTHFR, MTOR, MUC1, MYO1B, MYO7A, NAPA, NCAPH, NHERF1, NME6, NME9, NOX4, NQO1, NRP1, NUBP2, NUDT21, NUFIP2, OAZ3, OPRK1, PARD6A, PARK7, PARP1, PASK, PCM1, PDCD7, PHB2, PIK3C3, PIN1, PKP2, PMS2, POLDIP3, POLR1B, POLR2E, PPM1E, PPP2R5D, PRKAA1, PRKD1, PRND, PRPF8, PSAT1, PTPN3, RAB32, RAD50, RALBP1, RANBP3, RELB, RILPL2, RIOK3, ROBO1, RP1, RPA1, RPF2, RPS27A, RPS3, RPTOR, RWDD1, S1PR4, SAMD4B, SCRIB, SEC23IP, SENP3, SIRT1, SIRT4, SLA2, SLC12A2, SLC25A19, SLC25A21, SLC4A4, SLC8A2, SLF1, SMG1, SNAP29, SOX6, SP3, STX1B, SYNJ1, SYT1, SYT10, TDP2, TEK, TENM4, TFAP2A, TFAP2C, TGFBR3, TIA1, TLR9, TNPO1, TRIM28, TRIO, TSC2, TUBE1, TUT7, UBAC2, UBE2I, UBE2K, UBQLN1, UBR5, WNT8A, XCL1, XPNPEP3, XRCC5, ZFYVE28, ZNF219, ZW10

Column: NIHMS1554664-supplement-Sup_DataSet_6.xlsx-Go_Neuron_BD-Unnamed_22
Genes (206): ACADM, ACOD1, ACTN2, ACTN4, ACTR2, ACTR3, ADAMTS9, ADCY10, ADCY3, ADO, AFTPH, AGO3, APOA1, ARG1, ARL6IP1, ASAP3, ASH1L, ASIP, ATG16L1, ATP13A2, ATP1B2, ATRAID, AURKA, BBC3, BBS5, BCO1, BIN3, BIRC3, CABP1, CAMSAP2, CARD10, CBX5, CCL25, CDK5R1, CELF1, CFAP157, CHD7, CHRM1, CMKLR1, CNR1, COL6A1, CPEB1, CREB1, CRK, CSTF2T, CTNNA1, CTSF, CTSH, CXCL6, CYBA, CYP1A1, CYP24A1, DDX1, DDX46, DDX5, DEPDC1B, DGAT2, DIXDC1, DNM1, DNM2, DPP3, DRD2, DVL3, EGR2, ELOVL2, ERCC8, EREG, FASLG, FCGR2B, FDXACB1, FGF10, FOLH1, FZD2, GAL, GBF1, GCG, GDF6, GHRL, GNAO1, GOPC, GSK3B, H2BC18, HDAC4, HHEX, HIP1R, HMOX1, HNRNPC, HOMER1, HOXC11, HSF1, IL18, INPP4B, IP6K1, IPPK, ITCH, JAM3, KCNA2, KCND3, KCNH2, KDM6B, KDR, KDSR, KIF14, KNL1, KRT32, LRP2, LTBP1, MAP2K4, MAP6D1, MAPK3, MAPK8IP1, MIF, MKNK2, MSH3, MSH6, MTMR14, MTOR, MYB, MYDGF, NEK7, NME1, NME7, NRP1, NSD2, NSFL1C, NTSR1, NUFIP1, OASL, ORC4, OS9, PARK7, PARP1, PARP14, PDGFRA, PLA2G3, PML, POLR2F, PPARG, PRKCG, PRKCH, PRNP, PSEN2, PSMC3IP, PTK6, PTPRS, PURA, PYDC2, RAB3A, RAB7A, RCOR1, REM2, RFT1, RFTN2, ROGDI, RPGRIP1L, RPL12, RPL19, SART1, SENP1, SIRT1, SLAIN2, SLC11A2, SLC12A2, SLC22A14, SLC27A5, SLC2A4, SLC48A1, SLF1, SMARCA4, SMC3, SNAP29, SORT1, SPTBN5, SRF, SRI, SRSF12, STAT5B, SYNE4, SYT4, TADA2B, TCN1, TERT, TFAP4, TG, TGFBR1, THOC5, TLL2, TLR5, TNRC6B, TRAF4, TRIM28, TRIM54, TRIM9, TRPV4, UBC, UBE2B, UBE2R2, UBQLN1, UBTF, UCKL1, URI1, WNT1, WNT7A, XRN1, ZNF106, ZNF345

Column: NIHMS1554664-supplement-Sup_DataSet_6.xlsx-Go_Neuron_BD-Unnamed_23
Genes (190): ACD, ACTN2, ACTR1A, ADIG, ADORA2A, AGT, AK3, AKT2, ALDH1A3, ANK2, APOA1, APOBEC3F, ARHGAP28, ASIC3, ATF2, ATP1A3, ATP1B1, BABAM2, BMP4, BMPR1B, BRAF, BRCA2, CACNA1H, CACNB2, CAD, CALM2, CATSPER1, CBX7, CCL25, CDC5L, CDH7, CELF4, CIB1, CLTA, CSF1, CYLD, CYP1A1, DCLRE1B, DDX19B, DERL1, DNASE2, DUSP2, DYRK1A, EFNA1, EFNA5, EIF2AK2, EIF4E, EIF4EBP1, EPB41L5, EPHA7, EPS15, ERMP1, ESRRB, FADS1, FASTKD5, FES, FGF23, FGF4, FHOD1, FOXO3, FOXP1, GAL, GDI2, GEMIN2, GLI3, GNAS, GOSR2, GPS2, GRIK5, GSTM3, HCK, HDAC5, HES1, HIRA, HNF1A, HPX, HSPA5, HTR6, IGFALS, INCENP, KCNAB2, KEAP1, KIAA0586, KIF20A, KIF9, KITLG, KLC1, KMT5B, KRT18, LDHC, LLGL1, MAPK1, MAPK9, MCOLN3, MINDY1, MMAB, MMACHC, MTOR, MUC1, MYO1G, NEURL1, NFS1, NKX3-1, NLRX1, NME1, NPHS1, NPTN, NRCAM, NSF, NSMAF, NTRK2, OCA2, OPN3, OR10H3, OSBPL8, PAIP2, PDGFB, PELI3, PICK1, PIGS, PKDCC, PLCH1, PNPLA3, PPARG, PPP2R1A, PRDM7, PRKACB, PRKD1, PSIP1, PTEN, PTGIS, PTH, PTPN6, RAB23, RAB38, RANBP3, RAP1GAP, RBX1, RC3H1, RCE1, RFC4, RGS9, RHOA, RIMS1, RIPK2, RNF138, RORA, RPA1, RWDD1, SCRIB, SCT, SF3B3, SH3BP1, SH3RF1, SIPA1L3, SLC22A13, SLC32A1, SLC33A1, SLC34A2, SLC5A6, SMARCA4, SMARCD3, SMURF2, SNAI2, SNAP91, SOD1, SPHK2, STK11, STX3, SUB1, SYNGR3, TBC1D10A, TBX1, TBX15, TEP1, TERB1, TNFAIP3, TNFSF4, TOP2A, TRIM46, TRIP11, TTBK2, TUBA3D, UBE2B, UBR2, USP33, VANGL2, VTI1B, ZFYVE19, ZNF683

Column: NIHMS1554664-supplement-Sup_DataSet_6.xlsx-Go_Neuron_BD-Unnamed_24
Genes (182): ABCG1, ABHD12, ACACB, ACVR1B, ADAR, ADARB1, ADCY8, ADCY9, ADRB3, AGT, AJUBA, AKAP1, AKT1, ANK3, APOA2, APOB, ARCN1, AREG, ATG5, ATP1B3, B4GALT1, BMP2, BRMS1L, CACNB1, CARM1, CASP2, CAV3, CCL21, CDK5R1, CEP76, CHMP2A, CSK, CTSF, CTTN, CUL2, CXCL17, CYP1A2, CYP2C9, DENND5B, DGKA, DLG2, DNAH1, DROSHA, DUSP26, DYNLL1, EDN1, EIF2AK1, EIF2AK2, EIF3E, EIF4A1, ENO2, EP300, EPM2A, ETHE1, FGF10, FGF23, FGFR1, FLOT2, FOXO3, FZD2, GAS6, GATA3, GHRHR, GMCL1, GP1BA, GPR55, GRIN2C, GSTO1, HHEX, HMOX1, HUS1, IL4, ILF2, INPP5J, IQGAP1, ITGA8, KATNB1, KCNA2, KCNB1, KDM2B, KDM3B, LCN2, LDB1, LHX2, LRIF1, LRP1, LRP2, MACF1, MCM3AP, MIEF1, MMAA, MMP11, MMP9, MST1, MYO10, MZF1, N4BP1, NANOS1, NCAPH, NCAPH2, NCOA2, NME1, NME2, NOL11, NPM2, NR1H2, OR10H2, OSBPL5, OSR1, PAPPA2, PAX8, PCNA, PDGFB, PERP, PFN2, PIK3R2, PIN1, PITX2, PKN1, PLCD4, PLEKHF1, POLD1, POR, PPARG, PPARGC1A, PPL, PPP1R3C, PRKCZ, PRMT5, PRRX1, PSEN1, PTHLH, PTK2B, PTN, PTPN22, PXN, RAB11A, RAB8A, RAD1, RAD50, RAD51, RAP1GAP, RELB, RFC1, RHAG, RHBDD1, RNF40, ROBO1, SCRIB, SF3A3, SGSM3, SHH, SHLD2, SIRT1, SLC25A20, SLC29A2, SLC30A10, SLC44A2, SLC46A2, SNPH, SPIRE1, SPP1, SPTBN2, SPTBN5, SRI, SUN1, THBS1, TLN1, TNIP1, TNK2, TNKS2, TRIO, UBB, UBR1, UTS2, WAC, YEATS4, YKT6, YWHAH, ZBTB7B, ZDHHC8, ZNF219

Column: NIHMS1554664-supplement-Sup_DataSet_6.xlsx-Go_Neuron_BD-Unnamed_25
Genes (182): ABL1, ACVR1, ADCY1, ADCY9, ADD1, AKT1, ANK3, APOL4, ASNS, ATF4, ATP2A2, BABAM2, BBS1, BMP2, BMPR1B, C3, C5AR1, CACNA1D, CACTIN, CARM1, CATSPER1, CBX3, CCP110, CDCA5, CDK14, CDK5, CHD7, CHD8, CHMP1A, CISD1, CNGB1, CRAT, CRH, CTSC, CXCL9, CYBA, CYP46A1, DCST1, DNAH6, DRD2, DUSP1, EMILIN1, EPHA8, ERBB3, ERCC2, ERO1A, ERRFI1, FADS2, FCN1, FGF20, FGF22, FGF9, FGFR1, FLT1, FLVCR1, FMN2, FRK, GAS6, GBF1, GLI1, GNA11, GNB1, GOT1, GRB2, GSK3A, GSK3B, GTF3C5, GUCA2B, HELQ, HIF1A, HIP1, HNRNPH3, HSPD1, HTR2B, HYAL2, IFT57, IL1B, IL5, INPP5B, INPP5K, IPO5, IRAK3, KCNG2, KIF2B, KMT2D, KPNB1, LARP1, LHX5, LMF1, LRRTM1, MAFB, MAK, MAP2, MAPT, MARCHF5, MARK3, MBIP, MDM2, MEF2C, MMP9, MSX2, MTSS2, MUTYH, MYOD1, NCSTN, NEDD4, NFATC2, NME2, NR1D1, NSG1, NSMF, OR5T3, PARP1, PAX1, PDGFB, PDXK, PHACTR3, PON3, PPL, PPP1R17, PPP1R9A, PPP1R9B, PRDM7, PREX2, PRICKLE2, PRKCD, PRPF39, PTH, PTK2B, RAB3A, RAD23B, RAD50, RASGRF1, RBX1, RIMS1, RNASEL, RPL24, SEC14L1, SEC61B, SIX1, SLC25A42, SLC35C1, SLC44A2, SLC4A11, SMAD3, SMARCAL1, SNRNP70, SOX10, SRF, STAU1, STN1, STX2, STX4, SYNE1, SYPL2, SYTL2, SYVN1, TAOK3, TBPL1, TDG, TEK, TGFBR2, THBS1, TMEM161A, TOX, TRIM36, TRIM37, TRIM71, TRIM9, TRIP6, TRPC7, TTBK2, TUBA1B, TYMS, TYRO3, UBA52, UBE2I, VRK1, WASHC2C, XRCC3, YBEY, YY1

Column: NIHMS1554664-supplement-Sup_DataSet_6.xlsx-Go_Neuron_BD-Unnamed_26
Genes (178): ACOD1, ACVR1B, ACVRL1, ADAM2, ADCY1, ADD1, ADORA2A, ADRA2A, APOL1, ARHGEF2, ARID4A, ARL6IP5, ASF1A, ATP13A1, ATP2B1, ATP6V0A4, AURKA, BCL6, BMP6, BRINP1, BSN, CALM3, CAMK2B, CAP2, CAPRIN2, CATSPER1, CATSPER4, CBL, CCN4, CD244, CDK5RAP3, CENPA, CENPT, CEP41, CERS2, CFL1, CHAT, CHRNA3, CHRNE, CIB2, CPEB1, CSTA, CTNS, CYP1A2, CYP3A4, DDX19A, DNM2, DYNC1I1, DYRK2, EDN2, EFNA1, EFNA5, EMILIN1, EP300, FABP3, FECH, FGF21, FGFR2, FOXP1, FOXP2, FXR1, GAR1, GATA5, GBA1, GDF7, GGT5, GMPS, GNAT1, GNL3, GRIK5, GSK3B, GTF3C6, HAUS2, HIF1A, HNF1A, HNRNPM, HSP90AA1, IFI16, KCNAB2, KCNE2, KCNQ1, KIF14, KITLG, LGALS9, LIN28A, LPIN3, MAEA, MAN1A1, MAP1S, MAP2K1, MAP3K3, MCCC1, MEF2A, MEIOB, MIF, MITD1, MKNK2, MLH3, MSTO1, MTDH, MTHFD1L, MTOR, MYC, MYO10, NAMPT, NBN, NCK1, NDEL1, NECTIN2, NFATC4, NOS1, NRP1, OR10H5, PARP9, PCID2, PLCB2, PLCG1, PLXNA4, PMEPA1, POLR2I, PPRC1, PREX2, PRKACA, PRKACG, PRKD1, PRLH, PTPN3, PTPRS, RAP1GAP, RELA, RHD, RNASE10, RNF40, RPGRIP1, SACM1L, SCRIB, SH3PXD2B, SHOC2, SIX1, SLC23A2, SLC25A32, SLC28A3, SLC29A2, SLC2A8, SPG7, SRSF10, SSX2IP, STXBP3, SYT4, SYT5, TAB1, TBC1D22B, TBX1, TDG, TERF1, TFF1, THBS1, TOGARAM1, TP53, TRAIP, TRIM28, TRIM29, TRIP11, TRPC4AP, TSPO, TTBK1, TULP1, TYRP1, UBE2M, VCP, VTI1B, WDFY1, WNT8A, WRNIP1, XCL1, YEATS4, YWHAE, ZFAND2B

Column: NIHMS1554664-supplement-Sup_DataSet_6.xlsx-Go_Neuron_BD-Unnamed_27
Genes (175): ABCC6, ABCC9, AKT1, ANKS1B, AP1S1, APOE, AQP3, ARAP2, ARHGEF5, ARHGEF7, ARID5A, ARID5B, ARL8B, ASIC4, BANF1, BCCIP, BMERB1, BMP2, BMPR1A, BTBD2, CALM3, CAMK2A, CAMSAP2, CASP9, CATSPER4, CCT8, CD28, CD40, CDK5, CENPA, CERS2, CHRNA3, CHTF8, CNGA1, CNOT2, COL7A1, CORO1A, CPSF3, CRK, CRY2, CTTNBP2, DCANP1, DCTN1, DDX23, DHFR, DMTN, DNAH11, EBF2, EIF3E, EIF4G1, ERBB2, FADS1, FBXW7, FGF2, FGF20, FOLR2, FOS, FOXE1, FOXP1, GAS6, GATA5, GFI1, GGT1, GNAI2, GPR156, GRAP2, GRB10, GUCA1B, HIF1A, HNF1A, HOXD13, HSD17B1, HSP90B1, HTR1B, HYAL2, HYDIN, IGSF9B, INPP4A, IQGAP2, IRAK3, ISY1, KCNH2, LDLR, LIG1, MADD, MAPRE3, MARK2, MARVELD3, MDH2, MED30, MFGE8, MFN1, MIF, MLH3, MSH6, MYO9A, MYOD1, NFATC2, NIFK, NOX4, NR2E1, NTRK3, OTX2, OXSR1, PABPC1L, PARP1, PDE7B, PDK1, PEA15, PI3, PIAS1, PIGH, PIN1, PLCG1, PLPP1, PMPCB, POR, PPM1F, PPP1R9B, PPP2R5B, PRKACA, PSMB10, PSMD4, PTGES3, PTK2B, RAB11A, RABL2B, RACGAP1, RAPGEF2, RBX1, RDH10, RELA, RGS1, RHCE, RILPL1, RIOK2, RNF19B, RNF40, RPS19, SAT2, SELENOS, SEMA3A, SETD1A, SF3A1, SFRP1, SFRP2, SIDT2, SLC12A5, SLIT3, SORBS1, SPIRE2, SPRY2, SPTBN5, SREBF1, SRF, SRSF6, TAX1BP1, TECPR1, TINF2, TMED10, TMEFF2, TOMM40, TUBA4A, VAMP8, WAC, WASHC5, WNT2B, WNT4, XCL1, XCL2, XPC, XRCC3, YWHAZ, ZBTB1, ZMYND8

Column: NIHMS1554664-supplement-Sup_DataSet_6.xlsx-Go_Neuron_BD-Unnamed_28
Genes (169): ABCC3, ABL2, ACTN2, ACTR2, ADAM8, ADD1, ADGRL1, AGO2, AMN, ANGPT4, ANKRD27, ANXA9, AQP2, ARL2, AXIN2, AXL, AZIN2, BCL11B, BCL3, BNIP1, BNIP3, CACNA1S, CALY, CAPN10, CAPNS1, CATSPER4, CCKBR, CD226, CD55, CDC25B, CDK17, CEBPA, CNGB1, CNOT7, CPT1A, CXCL14, CYP2R1, DEDD, DHX36, DPP3, DSP, EFNA3, EGF, EIF4A1, EIF4EBP3, ELL, ENKD1, EPB41, EPO, ESR1, EVI5, FGFR3, FMC1-LUC7L2, FOXP1, GAL, GAPDH, GEM, GNAT1, GNL3, GORASP1, GPCPD1, GPHN, GRIN2B, GUCA1A, HACD3, HIF1A, HIP1, HNRNPA2B1, HR, HSP90AB1, IGSF9B, IPPK, ITGA6, KCND3, KCTD13, KDR, KIF15, LGALS9, LILRB2, LTO1, LXN, MAP4K1, MAPK3, MARF1, MAU2, MEN1, NAPB, NCAPH, NCOR1, NMU, NPPA, NSF, NSUN2, OR11H4, PALM, PARD3, PDE3A, PER2, PHACTR1, PIM1, PKDCC, PKN1, PLK1, PMS2, POLR2G, PPARGC1A, PPM1A, PPP1R12A, PRKCB, PRKCD, PRKDC, PRMT7, PRNP, PRODH, PRXL2B, PTBP3, PTGS2, PTN, PTPN1, PTPRO, PUM1, RAB11FIP5, RAB21, RAD50, RAF1, RAPSN, RETSAT, RGCC, RIGI, RIPK3, RPA1, RPA3, RPS6KB1, RTN4, SETD1B, SIKE1, SLC22A4, SLC44A5, SLC8A3, SNRPD3, SORBS1, SRPK2, STARD9, STIMATE, STK11, STX4, TBX1, TCFL5, TH, THPO, TMEFF2, TMEM129, TMEM38A, TNFSF4, TOMM20, TP53, TTBK1, TUBD1, TWIST1, UBE3D, UBQLN4, VAMP2, VPS18, VRK1, WNT2B, WNT5A, WNT8B, XPNPEP1, ZAP70

Column: NIHMS1554664-supplement-Sup_DataSet_6.xlsx-Go_Neuron_BD-Unnamed_29
Genes (157): ABCB11, ABHD12, ABL1, ACTB, ACVR1B, ADCY5, AGO4, AKAP8, AKT1, ALG10B, APOA5, APOE, ARFGEF2, ASH1L, ATAD5, BHMT, BMP4, BMP7, BRD4, BRSK2, CAD, CCL28, CD320, CD3E, CENPB, CFL1, CHMP2A, COG4, COL5A3, CPD, CTCF, CTSZ, CX3CR1, DDX28, DUS2, EIF3F, EPHA7, ESS2, EXO1, FBXO30, FCER1G, FERMT1, FGF4, FGFR1, FKBP1A, FN1, GAB1, GATA3, GDI2, GFAP, GHRHR, GNA13, GNA15, GNB5, GPR68, GSK3B, GSS, H3-3B, HACD1, HAP1, HAS2, HIP1R, HIPK3, HNF1A, HNRNPA2B1, IFT81, INA, INPP5A, INPP5K, IST1, ITGA8, JPH2, KIF14, KIF20A, KPNA1, KRT36, LRPPRC, MAPKAP1, MARS1, MAS1, MCF2L2, MED16, MELK, MIA3, MTHFR, NASP, NDEL1, NEDD4, NFE2L2, NFKB1, NME6, NOA1, NTRK2, OR10H4, OSBPL10, OSBPL8, OSR2, P2RX3, PACS1, PAK4, PCNT, PDPK1, PHACTR2, PIK3R1, PIWIL1, PLK1, POLD2, PPARGC1A, PPP1R9A, PRMT5, PTN, PTPRO, PYDC2, RAB11FIP5, RAI14, RBM24, RBX1, REEP6, RGCC, RHCG, RIPK3, RPS6KA5, RRAD, RYR3, SAXO6, SCT, SERPINB9, SETDB1, SFRP1, SHLD2, SLA2, SLC12A4, SLC22A5, SLC8A1, SMARCAD1, SPTBN4, SQSTM1, SRC, SRI, SRPK1, STX10, STX3, SULF1, SYT17, TBR1, TET2, TF, TG, TRPM5, TUBGCP6, TYRO3, UNC13A, USP33, VDR, WNK1, XRN1, ZFYVE27

Column: NIHMS1554664-supplement-Sup_DataSet_6.xlsx-Go_Neuron_BD-Unnamed_30
Genes (150): ABHD12, ABHD14A-ACY1, ACTB, ADCY6, ADCYAP1, ADORA1, AGO3, ANKRD27, APOA2, APOA4, ARHGAP10, ARHGEF10, ARL13B, ARL3, ASAP1, ASIC4, ASNS, ATP8B4, AVPR1A, BAG5, BAMBI, CACNB3, CALCA, CAVIN1, CCDC88A, CCT4, CDT1, CHGA, CHMP1A, CHRNA7, CTH, CXCL13, DHX36, DISC1, DKK3, DMTN, DNAH1, DTX4, DUSP10, DYRK1A, E2F1, EDN1, EDNRA, EIF2AK4, EIF3C, ERGIC3, ESR1, EXOC4, FAAP20, FAF1, FGF10, FZD3, GALR2, GCG, GCH1, GHR, GRIN2B, GRINA, GUCY1B1, HBEGF, HCK, HTR1A, IL6, IMPDH2, IMPG2, INPP5K, INSIG2, IP6K2, JAK2, KLC1, KLC2, KRT17, LAMTOR4, LMBRD1, MAP1A, MAP2, MAP3K1, MERTK, MIA3, MMUT, NAT8, NCOA6, NELL1, NFKBIA, NOTCH1, NR4A2, NRP1, NRP2, NSF, P2RX7, PARP14, PDC, PIGU, PIK3C3, PPARGC1A, PPP1R3D, PPP2R5D, PRKD2, PRPF19, PTH, PTK2B, PTPN23, QKI, RAB10, RAF1, RAMP2, RC3H1, RFWD3, RIOX2, RNF185, ROCK2, RPTOR, SALL1, SATB2, SEPTIN1, SETD1B, SETD2, SIPA1L1, SLC12A5, SLC26A5, SLC34A1, SLC7A8, SNAP25, SNU13, SNX18, SOX30, SPG11, SRSF6, SYT11, TCIRG1, TDP2, TERF2, TFAP2A, TGFB1, TGFBR1, TIGAR, TMEM106B, TNFSF11, TNFSF13, TNK2, TP53BP2, TRAPPC3, UBE2B, USP14, USP15, WNK1, WNT3A, XRCC3, XYLT1, YOD1

Column: NIHMS1554664-supplement-Sup_DataSet_6.xlsx-Go_Neuron_BD-Unnamed_31
Genes (150): ACAP1, ADAM23, ADARB2, ADCK1, ADCY2, ADORA1, AGL, AHCY, AHR, AKT1, ALMS1, APOC3, ASAP1, ASCL1, ASF1A, AZIN2, BRCA2, BRF1, CCR7, CD40, CDC73, CDH5, CDK4, CHRNB2, CNGB1, COPB1, CPEB4, CTSA, CTTNBP2, CXCL16, CYP11B2, DCTN2, DMTN, DNAH6, EDN1, EFNA4, EIF2S1, EIF4EBP1, EPB41L4A, EPHB1, EXOSC6, EZR, FGF10, FGF20, FGF22, FOXH1, FZD1, GATA3, GLI3, GPLD1, GSAP, GSTM4, GTF2H1, HMGB1, HMGCR, HNRNPM, HRH3, HSP90AB1, HSPA2, HTR1F, HTRA2, IL33, IMPA1, INHA, JMJD1C, KCNA1, KDM3B, KIF24, KLK14, KMO, LIPG, LYL1, MACF1, MAPK7, MEIOC, MET, MIMS2, MIS12, MSMO1, MTIF2, MTOR, NAPA, NPLOC4, NPR3, NPY, NRGN, NSD3, NUMBL, NUP153, PDE4A, PDE4B, PI4KB, PITPNM2, POLR3G, POT1, PPM1F, PPP1R7, PRKAA1, PSMA1, PTH, PTPN2, PTPRC, PTPRN, RAB2A, RAB8A, RBBP6, RBM14, RGCC, RNF125, ROBO1, SCRIB, SEC61B, SERPINB6, SESN1, SETDB1, SETMAR, SFRP2, SHH, SIX1, SLC24A1, SLC25A27, SLC33A1, SLN, SMAD3, SMG7, SNAP25, SNAP47, SOD1, SPTBN4, SRMS, STAT6, STK24, STX1B, SYT4, TAB1, TERF2, TGFB1, TGFBRAP1, TMEM38A, TP73, TRIM46, VPS18, VPS4A, WNT3A, WTIP, WWP2, YTHDC2, ZMAT5, ZNF385B, ZNF451

Column: NIHMS1554664-supplement-Sup_DataSet_6.xlsx-Go_Neuron_BD-Unnamed_32
Genes (147): A2M, ABCB6, ABRAXAS1, ACOD1, AKR7A2, AMPH, APLP1, APPL1, ARHGEF7, ARL1, ARPC1B, ATP6V0E1, BET1, BRINP1, C1QTNF2, CACNA1A, CADPS2, CAPN2, CEP104, CLN3, COLEC11, CPEB1, CRYM, CXCL2, CXCL3, CYP4F2, DGKQ, DLX4, DNA2, EFNA4-EFNA3, EIF3CL, EMX2, ENG, EPO, ERBB3, ESCO2, EZR, FCHO2, FGF22, FXR2, GATA4, GDI2, GNAO1, GNAQ, GNB3, GNG13, GNGT1, GOPC, GPR35, GSTP1, GTF2H3, HAX1, HDGFL3, HIPK2, HSF1, HSP90AB1, HSPB1, HSPD1, HTR1D, IFIH1, ITPKA, JAK2, KAT6B, KATNB1, KIT, KRAS, KRT34, LIPE, LLGL2, LMAN1L, LMO4, LRP1, LRRK2, LSM14A, MAP1B, MAP1S, MAPK3, MED1, MIS18BP1, N4BP1, NCAPH, NCK2, NEK2, NEURL1, NFKBIA, NOS1AP, NR3C1, NSD3, NSG1, OAZ3, PANX2, PAPPA2, PARK7, PCID2, PDCD4, PDE2A, PDE4B, PDGFRA, PDGFRB, PDILT, PHF5A, PLA2G1B, PPP2R1A, PTH1R, RACGAP1, RAD18, RASD2, RBP4, RCAN3, RNF11, RPS27A, RPS6KB1, SEC23IP, SGPP2, SHH, SHLD1, SHTN1, SIRT7, SLC12A1, SLC23A1, SLC2A8, SNCA, SORT1, SPI1, SPRED1, SPRY1, SRF, SSBP4, STUB1, STX10, STX11, SYT6, TGFB1, TGFBR1, THBS1, TP53, TP73, TREX1, TSPO, TULP1, UBE2G2, USH1G, USP7, WNT10B, WNT9B, XRN1, ZDHHC2

Column: NIHMS1554664-supplement-Sup_DataSet_6.xlsx-Go_Neuron_BD-Unnamed_33
Genes (144): ABCD3, ABL1, ACTR2, AIPL1, ALDH3A2, AP4B1, APAF1, APLP2, APOBEC1, ARID5B, ATP5MC3, ATRIP, AXIN1, AZIN2, BBS2, BCL2L11, BRD8, BSN, CACNA1I, CALM3, CAMK2B, CBS, CEBPB, CHMP1A, CHRM4, CHRNA3, CLCF1, CLIP3, CNTN2, CRB1, CRH, CRK, CSK, CXCL5, CYP4F12, DCPS, DNM2, DRC4, DSP, DYNC2I1, ECE1, EEF2K, EGR2, EIF4EBP3, FECH, FOXO1, FRS2, FXR1, GATA3, GBF1, GDAP1, GNAI2, GNAS, GNG11, GSK3A, HACD3, HAND2, HAUS3, IL2, IL6, KAZALD1, KCNIP3, KCNQ2, KIT, KLF2, KRT33B, LRRK2, LRRTM3, LYN, MAPK1, MAPK3, MCL1, MEOX2, MPST, MST1R, MTOR, NKX3-1, NKX3-2, NLGN1, OPA1, OR56A1, PDE6G, PDE7A, PDGFB, PEA15, PKHD1, PKN2, PLCB2, PLK2, PNN, POLR2D, PPP1R8, PRKAG1, PRKCD, PRLH, PTH, RDH11, RFC5, RFK, RIMS1, RNF114, RNF125, ROS1, RPA1, RPA2, RPL36, SCN2A, SCRIB, SELENOS, SENP3, SETD7, SHLD1, SKIL, SLC19A1, SLC24A1, SNW1, SOAT1, SPRED1, SRD5A1, SSB, SSH1, SVIP, SYCP2, TBC1D17, TBC1D22B, TCP1, TESK1, TET3, TFAP2A, TNFAIP3, TNKS, TTBK1, TUBGCP2, TXLNA, VIPR1, VPS45, WNT2, WRAP73, XCL1, XPR1, XRCC5, YKT6, ZFYVE1, ZNF622

Column: NIHMS1554664-supplement-Sup_DataSet_6.xlsx-Go_Neuron_BD-Unnamed_34
Genes (139): ABHD17B, ACAA1, ACADVL, ACSM5, ACVR1, ACVR1C, AGT, ALKBH2, ANG, ANKRD27, ANO8, APOB, AQP1, ARHGAP21, ARHGEF10L, ARRB1, ATAD5, ATM, ATP6V1A, AVPR1A, BRCA2, C8orf88, CAMK2G, CCDC92, CCNB2, CENPA, CEP55, CHRM2, CHRNA3, CITED2, CNIH4, CNOT7, COPS7A, CRHR2, CRK, DDC, DNM1L, DOCK2, DRD2, EIF4G1, ELOB, ENPP6, EPO, FBXO5, FCGR2B, FGF9, FOXP1, FTCD, GFAP, GNGT1, GNL3, GOSR2, GPLD1, GSK3B, GSR, HASPIN, HDAC5, HEXB, HTT, IDE, IFT172, IGSF9B, IL10RA, JCHAIN, KIF14, KIF2B, LHCGR, LIN28A, LMX1A, LRRC8A, LRRTM2, MBOAT7, MESP1, MTERF3, MYLK, MYO9A, NBN, NCOA1, NLGN2, NME1, NRP1, NSMF, ODAPH, OPRM1, OR5T1, PALM, PDE8A, PDIA2, PHKG2, PNRC1, POU3F2, PPBP, PRKCA, PRKCI, PRPF6, PSEN1, PSENEN, PSPH, PTGS2, PTH, PTHLH, PTPRZ1, RBPJL, REEP2, RIOK3, RNF6, RWDD1, SAG, SET, SFRP1, SH3RF2, SLC25A20, SLC8A3, SLFN11, SMAD6, SOSTDC1, SOX6, SPINK5, SPIRE2, STAT3, STUB1, SYTL2, TACR1, TANC1, TELO2, TENT4B, THBS1, TNFSF13, TRIM32, TUBG1, UBE2J1, UBN1, USP10, VCP, VPS9D1, WASHC2C, WDR73, YIPF1, ZNF385A

Column: NIHMS1554664-supplement-Sup_DataSet_6.xlsx-Go_Neuron_BD-Unnamed_35
Genes (137): AAK1, ABRAXAS2, ACAT1, ACOD1, ADNP, AGL, AKT2, ALMS1, ANO6, APOA1, ARID4B, ARL3, ATP12A, ATP5F1B, BAIAP2, BMPR1B, BRAF, CASP3, CCN6, CD28, CDH3, CEP162, CEP250, CHGB, CISH, COMMD1, CR1, CRH, CTNNB1, CUX2, CYLD, DCP1B, DDX59, DHX35, DSC2, DUSP19, ECE1, EIF3D, EIF4A3, ELOVL2, EN1, ERBB4, EVI5, EXOC6, FCER1G, FOLR2, FOXP2, GHRHR, GLI3, GNA11, GNAT2, GNRH1, GOLPH3, GPX1, HADHA, HBZ, HERC2, HIP1, HPN, HTR2B, IGFBP5, KCNK2, KCNQ2, KMT5C, LRP2, LYN, MALT1, MAP2K4, MOBP, MSX1, MYH15, NAT8, NECTIN1, NLN, NME2, NR3C1, NRG3, NUCLEOLIN, OR56A4, OR6T1, P2RY12, P3H4, PCGF6, PDGFB, PDX1, PF4, PIF1, PIGL, PKHD1, PLA2G1B, PLCE1, POT1, PPP2R2B, PRKCA, PRKD2, PSD, PSEN1, PTGIS, PTGS2, PTPA, RAB4B, RIPK2, RPA2, SEH1L, SETD2, SFPQ, SFRP1, SGTA, SHH, SLC12A6, SLC24A1, SLC25A42, SLC34A2, SLC6A4, SMC5, SPIRE2, SPRY2, SQOR, SRF, STAT3, STAT6, STK3, SYTL2, TERF2, TFCP2L1, THRA, TSG101, UNK, VDAC1, VILL, VPS9D1, WDR82, WEE2, YY1, ZBP1, ZMYM2, ZMYND8

Column: NIHMS1554664-supplement-Sup_DataSet_6.xlsx-Go_Neuron_BD-Unnamed_36
Genes (133): ABCG1, ACTB, ACTR2, ACVRL1, AFDN, AGXT, AIRE, APOA5, ARHGAP15, ARSB, AXL, BMPR2, BNIP3L, CACNG5, CCL2, CCNB1, CDK5, CHRNA4, CHRNB2, CHRNB4, CMTM1, COPS5, COX17, CRB1, CSNK1A1, CXCL1, CYP1B1, DAG1, DDX27, DGAT2, DLG4, DNM1L, DNPEP, DSG3, EIF4E, ENG, EP300, EPHA4, ERC1, ETHE1, ETV3, F11, F2RL1, FADS3, FAM20C, FGF2, FGF4, FOXC1, FOXO3, FRS2, GOSR1, GRB14, GRHL2, GRIK2, GRIN1, GSK3B, GYG1, HOXB13, HRG, ID2, IGFBP5, IGHMBP2, IL13, IL40, INS, KAT6B, KMT2D, LHX2, LIFR, LMBRD1, LRRFIP1, MAPRE3, MARVELD3, MBOAT1, MLC1, MSX1, MYH10, MYRIP, NFE2, NFS1, NKX2-3, NOP53, NR2E1, NTRK2, OR5T2, PDPK1, PHKG2, PHLDA3, PIRT, PML, POGZ, PPP4R4, PSMA6, PSME4, PTAFR, RAB3A, RAB6B, RBM14, RBPJ, REM1, RIMS4, RIPK2, SERPINB4, SFRP1, SHLD3, SLC25A21, SLC39A3, SLC46A1, SLIT1, SLK, SMARCA4, SNRNP70, SPRY2, SSB, STARD9, STMN1, TEP1, TGFB1, TIPIN, TLN1, TOMM40L, TOP2A, TRDN, TRIM8, TRPC6, TSKS, TSPAN2, UBE2G1, VPS33A, WDR81, WNT8B, XRN1, YBX3

Column: NIHMS1554664-supplement-Sup_DataSet_6.xlsx-Go_Neuron_BD-Unnamed_37
Genes (128): ABCC10, ACACB, ACTN2, ADORA1, AKT1, APOA4, ASPSCR1, ATP1B3, BCL6, BTBD3, CACNG4, CAD, CAMKK2, CAPN10, CASP9, CAT, CD300A, CDCA5, CDK5, CFL1, CHRD, CHRNA4, CIB2, CNIH2, CSF2, CXCL10, CYP1A1, DACT1, DAG1, DRD2, DSG1, DYRK1A, EEF1A2, EFNA4, EIF2S1, EPB41L5, ERRFI1, EXOSC6, FBH1, FGF4, GCKR, GDNF, GNAT2, GRIA1, GRIK5, GSK3A, HAND1, HAND2, HAUS2, HERC2, HUS1, IGSF9, IKBKB, INS, IRF1, LRRK2, MAP2K7, MEF2D, MEIS3, MESP1, MIF, MKRN1, MMP9, MSH4, MYD88, MYOD1, MZB1, NCKAP1, NHERF1, NKX3-1, NLRX1, NMUR1, NOP53, NOTCH2, NOX4, NRXN1, NUP93, OPRD1, OR10J5, OR13F1, P2RX7, PADI2, PAN3, PARP1, PAX2, PDCD10, PDGFRB, PDPK1, PHKG1, PHOSPHO1, PLCZ1, PLOD3, POLK, PPP1R3C, PRKCQ, PRMT2, PROX1, PTBP3, RAB18, RAG2, RAPGEF1, RGS11, RNF6, SF3A2, SLC10A1, SLC39A1, SLC8A1, SNAPIN, SNX27, SOS1, SPHK2, STAMBP, SYT10, SYT16, TADA2B, TCF12, TCN2, TERF2, THPO, TIA1, TNIP2, TPPP3, TTR, TUBB2A, UQCRQ, VEGFA, ZMAT4, ZNF593

Column: NIHMS1554664-supplement-Sup_DataSet_6.xlsx-Go_Neuron_BD-Unnamed_38
Genes (122): ABI1, ABL2, ACVR2B, ADAP2, ADCY2, AKAP8, APOA1, APOC3, ATP6V0B, AXIN2, BCL11A, BET1, CACNG5, CACTIN, CAVIN2, CDK13, CELF4, CHRM5, CITED2, CKB, CLEC12B, CNTN2, CREB1, CTNNB1, CXCL11, CYP1A2, DGKD, DLD, DMTN, DNM2, DSC3, DTNA, DVL1, DYNLT1, ERN2, EVL, FABP3, FGF8, FLT3LG, FRK, FTCD, GATA3, GBA1, GCN1, GNB5, GORASP1, HAGH, HES1, HRG, IDE, IMPA2, IRF3, ISG15, KCNC4, LRPPRC, MAPRE3, MAVS, MBIP, MFN2, MMP16, MMP24, MOV10, MUC1, MYO7A, NAA35, NAT10, NCAPD3, NDRG4, NHP2, NRGN, P2RY6, PAIP2, PARK7, PBK, PGM2L1, PIK3R2, PLA2G1B, PLN, PML, PRDM1, PRKCD, PRPF8, PTN, RAP1GAP, RAPGEF2, RAPSN, RASL10A, RFWD3, RNF122, RNF138, RPA1, RPLP0, SCAMP1, SCRIB, SHH, SHLD1, SHLD3, SLC18A2, SLC25A29, SLC25A44, SLC38A2, SNAP47, SNAPIN, SNPH, SPHK2, SPTBN2, STK4, STX2, STYXL1, TCF7L2, TEK, THAP1, TLE5, TOM1L1, TRIM28, TTBK2, TUBB2B, TYR, VDAC3, WHAMM, XRCC3, YJU2

Column: NIHMS1554664-supplement-Sup_DataSet_6.xlsx-Go_Neuron_BD-Unnamed_39
Genes (119): ACTR2, ACVR1, AGTR1, AMTN, ANKZF1, APOBEC1, APOH, ARAP1, ARHGAP10, ARHGEF1, ARPP19, ATP2B4, CACNG4, CACTIN, CALCA, CALM1, CALM3, CALR, CAST, CCN2, CCND2, CDC25C, CHCHD2, CHMP1A, CHRNA2, CIDEB, CLCF1, CLU, CNR1, CPT1A, CST3, CTNNB1, CXCL8, DGAT1, DSC1, DST, DYNC2I1, EMX1, EN2, EXOC6B, FGFR1, GCN1, GDNF, GHRH, GNB1, GRIN2A, GSTM4, HDAC3, HMBOX1, HNRNPA1, ICAM1, IGF2, IPO5, ITPKB, KCNIP2, KCNIP3, KCNK2, KIF15, LGALS13, MAPK1, MAPRE1, MDM2, MIF, MMP14, MSI1, MTMR2, MYB, NACC2, NOP53, NOX4, OR10H1, PARP10, PCK1, PCLO, PCNA, PDCD10, PIEZO1, PIK3CG, PIK3R3, PIN1, PITX3, PKD2L2, PPARG, PRKCZ, PTK2B, RAB3B, RAD50, RASD2, RASGRP4, RBPMS, RDH12, RGS8, RNF34, ROBO1, RPA1, S100A7A, SHH, SLC24A2, SLC2A4, SLC48A1, SLC7A6, SNCAIP, SPPL3, SST, STK25, STXBP3, SUFU, SUMO2, SYCP3, SYTL1, TGFB1I1, TGFB2, TLR2, TNFSF4, TRIM54, TRPC1, TUBG1, WDR82, YKT6
